Gene lists read by software from the paper's tables and supplementary files (Rummagene). Names were converted to human gene symbols, whatever the organism studied; row order is not kept.

Genes (34): ID1, GK3, PLK2, G0S2, TSPAN5, AREG, RGS1, B3GNT5, PMAIP1, CXCL2, JUN, GJB6, ANK1, GADD45G, PLAU, FOSB, SLITRK5, CD83, ZNF578, PTX3, TULP2, NR4A2, OSM, COXFA4L3, S100A8, NFKBIA, S100A9, SIGLEC5, NFKBIZ, BCL2A1, PTS, CXCL8, KLHL15, JAG1
Column: Table_1.DOCX-0-Gene
Caption: in the Venn Diagram, including 31 up-regulated genes and 4 down-regulated genes (Figures 1E,F; **Supplementary Table 1**)  Click here for additional data file

Paper: PMC9458892
